Paper: PMC7679245
Source: Rummagene, which extracts columns of genes from supplementary tables. Genes are given as human symbols even where the study used another organism, and not in the table's order.

Column: main.nxml--TF_Symbol
Caption: the lncRNA-transcription factor (TF)-gene triplet of LUAD by the LncMap program (http://bio-bigdata.hrbmu.edu.cn/LncMAP/index.jsp; Figure 1D; **Table 1**)  lncRNA-TF-Gene TripletNFKB1DDX17TCF7L2TAF1E2F6GATA6
Genes (6): NFKB1 E2F6 DDX17 GATA6 TAF1 TCF7L2
